Paper: PMC11084688
Gene lists read by software from the paper's tables and supplementary files (Rummagene). Names were converted to human gene symbols, whatever the organism studied; row order is not kept.

Column: ijms-25-04930.nxml-Table_2-GeneSymbol
Genes (20): RNF151 WDR90 AXIN1 JMJD8 SPIN1 VPS13A CCDC78 TUT7 RPL3L PTPRD PRR35 ZNF75A SIRPD WNK2 TDO2 FNIP2 ZNF343 HEXD KIF27 TMC4
